Paper: PMC9484701
Source: Rummagene, which extracts columns of genes from supplementary tables. Genes are given as human symbols even where the study used another organism, and not in the table's order.

Column: Admet-10-1317.nxml--Formulation_Code
Caption: percentage of height reduction after compression for each MN array formula is shown in **Table 3**  Mean height, height percentage and height reduction percentage after compression for each MN array formula. Data is presented as the mean ± SDF3F4F5F6F7F8F9F10F11
Genes (10): F2, ATP5PF, F11, F5, F10, F3, F8, F12, F9, F7

Column: Admet-10-1317.nxml--Formula_code
Genes (8): ATP5PF, F8, F9, F5, F3, F10, F7, F11
